Paper: PMC12559392
Gene lists read by software from the paper's tables and supplementary files (Rummagene). Names were converted to human gene symbols, whatever the organism studied; row order is not kept.

Column: 41598_2025_21622_MOESM2_ESM.xlsx-Table_S1-Table_S1_m7G-related_gene
Genes (21): AGO2 CYFIP1 CYFIP2 DCPS EIF3D EIF4A1 EIF4E EIF4E1B EIF4E2 EIF4E3 EIF4G3 GEMIN5 IFIT5 LARP1 LARP1B LSM1 NCBP1 NCBP2 NCBP2L NCBP3 SNUPN

Column: 41598_2025_21622_MOESM3_ESM.xlsx-Table_S2-Unnamed_1
Genes (660): ABAT ABCA3 ABCC5 ABCC8 ABCG1 ABHD2 ACADSB ACER2 ACOT4 ACOX2 ACSL3 ACSM1 ACSS1 ADCY1 ADCY9 ADGRB2 ADGRV1 AFF3 AGL AGR2 AGR3 AKAP5 AKAP9 AKR7A3 ALCAM ALDH3B2 ANKRD30A ANOS1 ANXA9 APBB2 APPBP2 AQP11 AREG ARFGEF3 ARHGAP32 ARHGDIB ARHGEF38 ARNT2 ARSG ASAH1 ASB13 ASCL1 ASTN2 ATOSA ATP1A4 ATP1B1 ATP2A3 ATP7B ATP8B1 ATRNL1 AUTS2 BAIAP3 BATF BCAM BCAS1 BCAS4 BCL2 BEX4 BHLHE40 BIK BLNK BMPR1B BNIPL BPIFB1 BPIFB2 C12orf75 C1orf21 C1orf226 C3orf52 C4A C4B C5AR2 C9orf152 CA12 CACFD1 CACNA1D CACNA1H CACNA2D2 CACNG1 CACNG4 CACNG6 CADPS2 CAMK2B CAMK2N1 CANT1 CAPN13 CAPN8 CAPN9 CAPSL CASD1 CBFA2T3 CCDC126 CCDC160 CCDC170 CCDC74A CCDC74B CCND1 CCNG2 CDC50B CDS1 CDYL2 CEACAM5 CEACAM6 CELSR1 CELSR2 CEP15 CERS2 CERS4 CERS6 CFAP90 CGA CGN CHAD CHDH CHST10 CHST15 CHST8 CIB3 CIMAP3 CISH CLGN CLIC6 CLTC CMBL CMYA5 CNNM4 COL4A5 CORO2A COX6C CPB1 CPD CPEB2 CPLX1 CPT1A CRABP2 CRACD CRACR2A CRAT CREB3L1 CREB3L4 CROT CRYM CST2 CST5 CST9 CST9L CTNND2 CXXC4 CXXC5 CYP21A2 CYP2B6 CYP4F11 DACH1 DCAF10 DCDC2 DCPH1 DEGS2 DENND1B DHCR24 DKK1 DLG5 DNAH5 DNAI7 DNAJA4 DNAJC1 DNAJC12 DNAJC22 DNALI1 DNMBP DOK7 DOP1B DRC11 DUSP10 DUSP5 DYNLRB2 EBF4 ECM1 EEF1A2 EEIG1 EFCC1 EFHD1 EFR3B ELAPOR1 ELOVL2 ELOVL5 ELP2 EMB ENOX1 ENPP1 ENPP4 ENPP5 ENTPD5 ENTPD8 EPHX2 EPS8L1 ERBB3 ERBB4 ERGIC1 ERICH2 ERMP1 ESR1 ETNK2 EVL F7 FA2H FAAH2 FAM110C FAM131B FAM167A FAM174B FAM234B FAM241A FANK1 FAR2 FBP1 FBXL16 FBXL7 FGD3 FGFR3 FITM2 FLNB FLRT3 FMO5 FOXA1 FRMPD3 FRS2 FSIP1 FSTL4 FUT8 FYB2 GADD45G GALNT13 GALNT6 GALNT7 GAMT GASK1B GATA2 GATA3 GBP3 GCNT1 GDF15 GDPD1 GFRA1 GLA GLCE GLRB GLUL GOLM1 GP2 GPD1L GPR143 GPR160 GPR162 GPR27 GPRC5A GPRC5C GPT GPT2 GREB1 GRIA2 GRIK3 GRM4 GRPR GSTCD GSTO2 HACD4 HCAR1 HDAC11 HDGFL3 HEATR6 HEBP1 HGD HHEX HID1 HOMER2 HOXC4 HPN HPX HS6ST3 HSD17B4 HSPA1A HSPB8 IGDCC3 IGF1R IGFALS IGFBP2 IKZF2 IL17RB IL20 IL24 IL6ST ILDR1 INPP4B INPP5J INSYN1 INSYN2A IQGAP2 ISOC1 ITGA2 ITGA3 ITIH6 ITPR1 JADE2 KAT6B KAZALD1 KCND3 KCNJ11 KCNJ3 KCNK15 KCNS3 KCTD6 KIAA0040 KIF12 KIF16B KIF5C KLHDC7A KLHDC9 KRT19 LASP1 LBP LEF1 LFNG LIN7A LIPH LMTK3 LMX1B LONRF2 LRBA LRG1 LRP2 LRRC26 LRRC31 LRRC46 LRRC56 LRRC73 LRRN2 LURAP1L LY6K LYPD6 LYPD6B MACIR MAGED2 MAGI3 MALRD1 MAN2A1 MAP3K1 MAP9 MAPT MARVELD2 MAST4 MBOAT1 MCCC2 MEGF9 MGAM MGAT4A MINDY1 MISP MISP3 MLPH MPP2 MPP7 MREG MRPS30 MS4A15 MSX2 MT1G MUC1 MYB MYT1 N4BP3 NAGS NAT1 NBEA NBPF4 NCKAP5 NDUFC2 NEBL NECAB3 NECTIN2 NEDD4L NEK10 NELL2 NEO1 NEURL1 NHERF1 NHLRC4 NKAIN1 NME5 NOSTRIN NPNT NRIP1 NUDT12 NUDT8 NUP62CL NXNL2 NXPE3 OCLN ODAD3 PAK1 PAQR5 PARD6B PAX9 PBX1 PCP2 PCSK6 PDZK1 PERCC1 PGLYRP2 PGR PHGR1 PIERCE1 PKIB PLA2G10 PLA2G4F PLAAT2 PLAAT4 PLAT PLD4 PLEKHA6 PLEKHD1 PLEKHF2 PLK2 PLPP5 PLPPR3 PMAIP1 PNPLA4 PPM1H PPM1J PREX1 PRKAA2 PRKACB PRLR PRR15 PRRG2 PRRT1B PRRT3 PSD3 PTPRN2 PTPRT PVALB PXMP4 PYY RAB11FIP1 RAB17 RAB19 RAB27B RAB30 RABEP1 RALGPS2 RAMP1 RARA RASEF RBM11 RBM24 REEP1 REEP6 REPS2 RERG RET RETREG1 RGL3 RHBDL3 RHOH RIMS4 RLN2 RMND1 RND1 RNF43 RORC RSPH1 RTN2 RTN4RL1 RUNX1 S100A14 S1PR3 SACK1E SALL2 SAMD12 SARDH SCCPDH SCNN1A SCUBE2 SDC4 SDR16C5 SEC14L2 SELENBP1 SEMA3B SEMA3F SERPINA1 SERPINA11 SERPINA3 SERPINA5 SERPINA6 SERPINA9 SERPINI1 SETBP1 SEZ6L SFXN5 SGK3 SH3BGRL SH3BP4 SHISA4 SHISA9 SHROOM1 SHROOM2 SHROOM3 SIAH2 SIDT1 SIGLEC15 SIGLEC8 SIX4 SKAP1 SLC12A2 SLC16A6 SLC19A2 SLC1A1 SLC1A4 SLC27A2 SLC2A10 SLC30A8 SLC38A1 SLC39A11 SLC39A6 SLC44A4 SLC44A5 SLC4A7 SLC4A8 SLC6A4 SLC6A8 SLC7A2 SLC7A8 SLC9A7 SLITRK6 SMG8 SMIM1 SMIM14 SMIM22 SMPD3 SMYD3 SORD SORL1 SOWAHA SOWAHB SPATA20 SPDEF SPEF1 SPMIP5 SPTLC2 SRARP SRMS SSBP2 ST6GALNAC2 ST8SIA6 STARD10 STC1 STC2 STK39 STMN3 STMND1 STON2 SULT2B1 SUSD3 SYBU SYCE3 SYDE2 SYP SYT1 SYT13 SYT17 SYT9 SYTL2 SYTL4 SYTL5 TANC2 TBC1D9 TBX3 TC2N TCEAL1 TCEAL3 TCEAL4 TCIM TDRD5 TFF1 TFF3 THNSL2 THPO THSD4 TIPE3 TMBIM4 TMC4 TMC5 TMEM101 TMEM150C TMEM184A TMEM229B TMEM26 TMEM45B TMEM63C TMEM86A TMPRSS6 TNIK TOB1 TOX3 TP53I11 TP53INP1 TPBG TPRG1 TPRN TPSG1 TRAM1L1 TREM2 TRERF1 TRH TRIL TRIM3 TRPA1 TRPS1 TSPAN1 TSPAN13 TSPAN15 TTC36 TTC39A TTC6 TTC9 TUBA3D TUBA3E TUFT1 UBXN10 UGCG UGDH UGT2B15 UGT2B17 UNC5A UNC5C USP32 USP35 VAV3 VIPR2 VWA2 WFS1 WNK4 WNT4 WWP1 XBP1 ZG16B ZMYND10 ZNF107 ZNF385A ZNF467 ZNF516 ZNF528 ZNF552 ZNF587 ZNF626 ZNF671 ZNF689 ZNF703 ZNF737 ZNF92 ZSWIM5

Column: 41598_2025_21622_MOESM5_ESM.xlsx-Table_S4-Unnamed_1
Genes (64): ABCC5 ACER2 BCAS4 BCL2 BIK CACFD1 CANT1 CAPN9 CEACAM5 CEACAM6 CMYA5 COX6C CRACD CREB3L1 CREB3L4 CST2 EEIG1 ETNK2 FAM241A GADD45G GLRB GPD1L GPRC5A HCAR1 HID1 IL6ST ITPR1 KCND3 KLHDC9 LEF1 LMTK3 LRRC73 MISP MISP3 MS4A15 N4BP3 NECAB3 NHERF1 PAX9 PIERCE1 PLEKHF2 PPM1J PRR15 PRRT3 RAMP1 RERG RET RND1 RSPH1 SCUBE2 SETBP1 SIX4 SLC16A6 SLC39A11 SLC44A4 SMIM22 SORD SRMS ST8SIA6 STARD10 TMEM26 TPRN TUFT1 ZNF467

Column: 41598_2025_21622_MOESM8_ESM.xlsx-Table_S7-Table_S7_Univariate_Cox_regression_analysis
Genes (10): BCL2 CACFD1 CEACAM5 CST2 IL6ST LEF1 LMTK3 LRRC73 RND1 TMEM26

Column: 41598_2025_21622_MOESM9_ESM.xlsx-Table_S8-Table_S8_Prognosis_coefficients
Genes (7): CACFD1 CST2 IL6ST LEF1 LMTK3 LRRC73 TMEM26
